Paper: PMC9960381
Gene lists read by software from the paper's tables and supplementary files (Rummagene). Names were converted to human gene symbols, whatever the organism studied; row order is not kept.

Column: sensors-23-01892.nxml--Feature
Caption: systems is used to solve both problems. It contains the sample values of features (**Table 2**)  Transcriptions of the features in the original dataENFNOS1OS2OS3S1S2S3S4S5S6S7S8S9S10S11S12S13S14S15S16S17S18S19S20S21
Genes (14): ASPN, FN1, FRZB, MATN3, PSMD1, RPS13, RPS15, RPS16, RPS17, RPS18, RPS19, RPS20, RPS21, RPS5
